Paper: PMC11217446 (part 4 of 6)
Gene lists read by software from the paper's tables and supplementary files (Rummagene). Names were converted to human gene symbols, whatever the organism studied; row order is not kept.

Column: 41467_2024_49673_MOESM4_ESM.xlsx-Druggable_gene_library_info-gene_symbol; 41467_2024_49673_MOESM5_ESM.xlsx-Druggable_Screen_OXA_RRA_Score-gene; 41467_2024_49673_MOESM5_ESM.xlsx-Druggable_Screen_IRI_RRA_Score-gene; 41467_2024_49673_MOESM11_ESM.xlsx-Supplementary_Fig_11-Supplementary_Fig_11a-j
Genes (1803): PRKDC, CSF2, AOPEP, GRIK3, CASP14, NPR3, NGFR, PTPMT1, HRAS, XIAP, SLC15A2, CACNA1B, CTLA4, RPL18A, RPL37A, GGCX, CSNK1A1, SPTLC2, TOP2B, KCND3, PGF, ALDH5A1, NDUFA9, RBBP9, NR1H4, MVK, TYMS, SGK3, TTK, ADH1B, BRSK2, ORAI1, FGB, GLRA3, TUBB2B, ACACA, GRIN3B, DRD1, SIRT1, BUB1, GPN2, PPWD1, NPEPPS, BRD2, MGAM, CSTF1, CASP9, EIF5, MS4A1, KCNK3, PRKCH, LVRN, TNFSF4, COL4A5, PROC, HDAC2, NOL9, PIK3C2G, LAP3, P2RX3, KCNQ2, GATD3, CSK, FRK, VEGFA, GHR, CYP11B1, JAK3, GRPR, SRP72, BIRC7, CTSC, PDE7A, PDE9A, GRM1, FPR1, ACVRL1, TLR9, KCNK18, BMX, DOT1L, CCKAR, INHBA, KCNA3, CA13, CD28, PRKD2, CSNK1E, BCL2L1, GCGR, NEK1, MAP2K2, TYR, SLC12A6, GRK5, PLK3, ACE2, FZD8, PBRM1, CYP51A1, CXCL8, F10, OSGIN2, MAOB, LSS, TAF1, AFG2A, SBK3, CHRM5, KLK2, STK17A, LTK, RPS6KA5, MMP11, AQP1, ADAM17, PDGFRA, ACVR2B, KCNH2, NR1H3, TUBA3E, TPSAB1, ATP1A2, SCN8A, KLK14, SPR, APOH, USP1, XPNPEP3, KCNH3, SLC6A1, PBK, CBS, PNP, LPAR4, RAMP3, MMP26, GJB2, PHF8, PCSK1, NR1I3, PANX1, GABRA5, GLRB, KCNA7, ANO1, TERT, GBA1, TUBA4A, MAPK9, RORC, KDM4E, CAMK1D, KDR, CDK18, RARA, ITPR1, PSMB1, CACNG1, KCNA5, SUPV3L1, TSSK1B, GRIN2A, TGFB1, NOS2, GART, MTOR, CHRNA10, ATP4A, ANPEP, PAK4, CASP8, MMP10, CYP17A1, PSMA8, KCNA10, HTR3D, PSMA2, PDK2, ATM, NR1H2, MBTPS1, MMP17, AKT3, TAOK1, CENPE, MKNK2, SLC12A7, SRPK3, SOST, CDC42BPB, DLX3, PDK4, EPHA10, RIPK2, PRKACB, NAT1, SCN11A, MAP3K12, MAP3K9, MAPK15, F8, SPHK1, HSP90B1, ERAP1, NDUFS8, ADAM9, BMPR1A, HGF, KDM2A, PTEN, MAPK1, MAP4K4, PCSK2, TRPA1, CACNG3, SLC7A5, MCHR2, EPHB6, TEC, GPR139, CASP6, CHRNA9, STK24, KRAS, KCNQ3, ILK, STK4, NPFFR1, PSMD5, EIF2AK3, HDAC9, DKK1, MMP16, CCR5, MAP3K2, VPS25, AKR1A1, PTCH1, PDE6B, EPHA4, ADRA1D, GNRH1, P2RY13, MMP1, SLC28A2, DCPS, GABBR2, CDK13, MLYCD, BRD4, CFD, IMPDH2, ALOX5AP, NDUFAF1, PSMB5, APOB, CLK1, PSMC1, POLD1, PSMD2, MAPKAPK5, TOP1, GJD4, BCL2A1, INSRR, CA6, CD274, RPS6KA2, CDK20, NTRK1, PAK1, RICTOR, TLR8, CNR1, KIT, PRPF6, COXFA4, CNGA3, CDK19, DCLK3, PDE1A, TYRO3, NDUFS4, GRIK1, ITPKB, NOTCH3, MARK3, KCNH1, RPS6KA1, HTR2B, KLKB1, BCL2, KCNH5, PTGER1, FBL, CD4, CD74, AKR1C3, SLC22A8, SLC6A19, ERN1, PLK1, CLK2, DIO1, SGK2, F2RL3, BAX, BIRC5, PSMC4, CYP2D6, PIK3R3, CACNG4, SCN4A, ADA, BIRC3, MAPK8, CSNK2A1, CTRC, HTR3E, PNLIP, HRH4, HMGCS1, KAT8, NDUFA3, PSMD1, ULK3, RBP4, PIK3R6, GALR3, S1PR2, TGFBR1, ESR2, AGER, SUCNR1, PRMT5, ULK1, TGFBR2, NDUFB11, CACNA1I, NGF, KIF11, CACNA1S, NLK, DEPTOR, FES, SOD1, ABL1, SIRT6, MAP4K2, IL17A, CCR8, IL23A, MAP2K4, NDUFB10, SRPK2, AGRP, PLK4, HPSE, SLC5A8, HSD11B1, PSMD6, DPP9, PIK3C3, SCNN1G, PRRT2, AKR1B1, GC, PRKCI, SGMS2, KLK3, TNFRSF4, CACNA2D4, TACR2, PANX3, IL12A, HEBP1, KLK6, STAT3, RPL3, CCR1, PTK2B, SUV39H1, KAT2B, CYSLTR2, LINGO1, UCHL3, BDKRB1, KCND2, KCNQ4, PLA2G5, DPP4, RPL11, ADCY5, PDE5A, IL6ST, CPM, NDUFA5, UPF1, CALCA, KCND1, ATR, NR2E3, ECE1, MMP15, WDR75, MAS1, DYRK3, KCNN4, MERTK, KCNC4, FABP4, VDR, MAP2K1, MAPKAPK2, KCNV1, CA2, GRIN2C, NDUFA12, PSEN1, DDR2, PTGS2, PRMT1, STAT1, RAN, NDUFC1, UGCG, F2RL1, DYRK4, SLC25A1, CXCR2, MAG, ADH1A, PPARG, TRAP1, RAPGEF3, DRD4, PSME2, AKT1S1, GRK7, P2RY6, FSHR, RPL4, APEH, SCN7A, EPHB1, PRKCB, P2RX2, ITGA5, TYMP, ABHD6, CBR1, APH1A, CYP1A1, GRIA2, GJA4, LTA4H, F12, TNK1, TXN, CD86, MAP3K6, SLC29A1, TUBA1C, HTR1A, ALG2, GJB6, CDKL1, CXCL10, CACNA1F, ABCC1, ACHE, AOAH, EIF2AK1, VAMP2, HRH3, KDM6A, HIF1A, FNTA, ROS1, CDK16, PTGDR2, PIK3R4, RAB27A, EPHA1, NDUFA1, ENTPD2, TDO2, MAP3K5, PRMT7, PLA2G7, CD52, S1PR3, MMP2, ABL2, VWF, EGFR, KCNJ14, TUBG1, PRMT3, LIPE, FABP3, P2RY10, RPL18, ABCA1, CCT2, POLR3A, NAAA, PARP1, GABRR1, PTGDR, ABCC4, SLC6A5, MMP3, CXCR4, MMP13, GAK, HPGD, F2, KCNH6, ADRM1, THRA, PIK3CG, OPRK1, ADGRG3, CDK14, PGR, PRKACG, KCNJ11, SQLE, CCR3, IL4, CACNB1, IL1B, CTSK, SIRT3, SLK, CYP1B1, FCER2, NRP1, AQP2, PDE4C, IGF1, PLA2G2E, SLCO1A2, DCLK2, SLC16A7, SGK1, CDKN3, LCK, CDC42BPA, PRSS1, ATAD2B, GLP1R, IL12B, MAP3K11, PGC, TOP1MT, ANXA5, SLC25A4, MMP7, FLT4, SCN2A, ABCC5, YARS2, FCGR2A, SLC32A1, MKNK1, GRM8, NDUFV2, CD200, PTGFR, FOLH1, FPR3, HDAC8, RXFP4, KCNH8, RPE65, TRIM24, SLC1A3, USP14, FGFR1, CD14, CYP11B2, DEGS1, STK31, ALDH2, PARP3, XPNPEP2, WNK2, CA14, SPP1, FZD5, TPP2, HTR5A, CYP2E1, KDM7A, CCN2, GSTP1, MAP3K14, ANGPT2, NDUFB1, ERG, CREBBP, ATP1A4, NOS1, MMP8, EIF2AK2, CTH, CD40LG, PSMC6, BACE2, CTSL, SLC5A3, KDM5A, SLC5A7, LGMN, ECE2, CIAO1, KCNJ10, BIRC2, HIPK1, ECT2, MAP3K8, AURKA, KPNB1, GUCY1A2, ACVR1, PTGIR, NT5E, HCK, NDUFA6, NAE1, SLC6A4, HTR3C, RPTOR, CFB, GRIN3A, GRIA3, ACVR1C, USP5, SYK, PTAFR, SLC1A7, ITGB1, CD3G, EZH2, ABCC8, KCNA4, SLC29A4, FFAR2, CCR2, GRIK4, NEK6, IL6R, MYLK2, PSMD14, P2RX1, CYP2B6, CSNK2B, TUBB6, SLC22A2, PSMC3IP, MTTP, IFNAR2, NDUFA2, KLK5, PDE6D, FASN, PTPRF, FARSA, HTR1F, KCNN2, SLC6A9, KIR2DL1, KLK4, BTK, IL2RG, OPRD1, WNK3, ALPL, GNG7, IL4R, TXK, METAP1, HDAC6, CHRNA6, PRSS3, NDUFB4, IL2RA, CASP10, NEK2, NDUFS2, ABAT, ESR1, PRKCD, ALOX5, EGLN2, HDAC1, MAP3K7, CA7, SLC6A2, PSMA5, EPHB4, ITGAV, CDK3, SCN1A, IGBP1, SLC6A3, HNMT, LYN, CACNA1E, PDGFB, HTR2C, MAPK13, TESK2, SMC3, HTT, MAP2K7, CYP3A7, ADORA3, PSMF1, NPC1L1, KLK1, PSMD11, ADH1C, SLC19A1, IL22, NDUFAF2, MAPK14, SSTR5, PSMB9, MMP25, GABRR2, HRH1, ARAF, SCNN1A, PPME1, SELL, TGFB2, MAP3K19, NUCB1, ATP1B2, CDK11B, NOD1, XPO1, CD80, PRSS8, CHRNE, NDUFB6, CD3D, NOD2, CACNA2D1, DNPEP, NPY2R, KCNS1, GP1BA, RORB, CTSF, NTRK2, PDE4D, CACNB2, ATP1B1, QRFPR, ITGB7, MAPK10, POLR2L, UBA1, FGFR4, C5AR1, AQP5, METAP1D, EP300, TASP1, CASP7, C8G, JAK2, CSNK1D, HDAC7, GHRHR, SLC18A2, CACNA1H, HPGDS, CCR9, TMPRSS2, SERPINE1, HNF4A, PSME3, EIF6, PI4K2B, CDK4, TUBA3D, ADAM33, PRKCA, BRD9, FLT1, CPT2, NPY1R, FGFR2, CSE1L, TLR7, ADRA1B, MMP12, C5, HDAC5, EEF2, MTNR1B, STK16, F5, PSMB10, KCNG2, GJD3, IL1A, GRIA1, AVPR1A, CHRNB4, KDM5B, SERPINF1, MUSK, PADI3, CSNK1G3, GP2, CHRNA4, ICAM3, MAP2K3, NDUFB8, CDS1, HTR7, KCNG1, HSPA5, PDRG1, VIPR2, PHKG1, SLC22A6, COPS6, NDC80, RXRA, GABRA4, WDR5, FURIN, SMPD4, CDK15, BLVRB, MCL1, HDAC3, TACR1, HTR6, SLC8A3, CTSZ, RPS6KB1, HDAC4, HSPA8, ISG15, PCSK9, P4HTM, DDAH1, TBCD, HTR1B, PREP, KCNS3, TUBB8, PI4KB, PASK, LIPF, FGFR3, PAK6, IMPA1, RIPK1, FNTB, SETD7, S1PR1, CTSG, HSD3B2, PDE8A, SCNN1B, GRIN2B, PTH2R, BMPR2, RXFP1, GALR2, HTR1E, GRM5, DGAT2, CTSO, SLC9A5, CDK2, SLC47A1, IL2RB, MMP14, EPHB2, MAP2K5, MAPK3, RYR3, ADCY6, ATP1A1, P2RY11, CHRNA2, XPNPEP1, POLE, APP, BCL2L2, MAP4K5, P2RX7, LPAR3, CERK, RPS6KA6, SERPINA3, RFC4, IGF2, ARG2, C7, CASR, FZD7, ADAM10, PTPRG, KCNK13, GPN3, NDUFS6, VMA12, CA3, GHSR, PKN2, AQP3, SLCO1B3, PKN3, FZD2, EPHA2, PRKD1, ADRA2C, AQP10, PSMC5, BANF1, PIK3R1, SRMS, IL15, TSSK2, IL1R2, EDNRA, SIK3, EGLN1, CD3E, CSRP2, FKBP1A, DNMT3A, CA4, ADRB3, CHRNB2, NTRK3, PCSK4, RAF1, TBK1, MC4R, SRD5A3, DDC, CFTR, SENP8, GSK3A, PLA2G4A, HCN4, WEE1, P2RY1, KCNC2, CHRM3, MAPKAP1, PCSK6, LOXL2, ATP1A3, DPP8, SLC28A3, CHRM1, CACNG5, HTR3B, CLK4, PMVK, KCNC3, ESRRG, AOC3, HTR4, GABRR3, CYP11A1, TESK1, GPR87, YES1, ATP1B3, BRS3, AKT2, ADRA2B, SPHK2, BMP2K, CYP27A1, RRM2B, ALMS1, SLC9A3, RPS9, PLCG2, MAT2A, PDE8B, PDE10A, PSMA4, SIK2, ENPEP, PRKAR2B, CECR2, GJA5, RARG, ERBB3, SSTR2, ADRA1A, ITPR3, ITPKA, SLC1A5, PKMYT1, CTSA, RPS6KB2, GSR, ROCK1, POLR3K, VEGFC, SLC44A1, CYP2C9, STK10, MST1R, DLL4, DHFR, PRKCE, CACNA2D2, CHRM2, KCNC1, PDE6H, MRPL45, POLR2C, SLC5A2, KCNH4, NPR2, FLT3, CLK3, CALCRL, CYP27B1, CRBN, SCN9A, AKT1, CYP2C8, SLC5A11, GJB5, DRD3, CYP1A2, BMP10, AARS1, KMO, GDF2, BPTF, CYP24A1, ANXA3, PLK2, CSF1R, RAPGEF4, VARS1, SLC22A11, ATP2A2, PRKCQ, PRKACA, EPHA6, NDUFC2, RHD, GJA8, COMT, FPR2, KCNJ2, CACNA2D3, NPY5R, CSNK2A2, PRMT8, BCR, WDR74, CRHR1, CDKN1A, FBP1, C5AR2, NR1D2, TUBB, NDUFA8, ADAMTS5, RET, SMARCA4, EPHA7, PIM2, BMP1, GIPR, KLK7, METAP2, PYGB, ABCB1, TGM2, PCSK7, CCL2, CHRNA1, MC5R, PLAU, TGFB3, NDUFB7, ABCG2, NDUFA13, NPEPL1, RACK1, OXSR1, P2RY12, CTSV, GRIA4, NTSR1, UBA3, EPHA3, MMP9, POLA1, IL10, LY96, IDE, NDUFB9, CYP2C18, DRD5, CUL4A, CELA1, SLCO1C1, RNPEPL1, ITPR2, CDK1, MAP2K6, MPO, EPHA8, KDM5C, PLA2G1B, PFKFB3, AQP7, STK38L, CSF1, MAPK12, KCNB1, NEK7, RAD51, NCSTN, MLNR, PSENEN, RYR1, GRM6, SLC10A1, CLU, MAPK11, ENPP2, RXFP3, CHRNB1, PDE4A, EHMT2, TNFSF14, APH1B, SMO, SIRT5, TAOK3, GRIN2D, MARK1, ROCK2, PRCP, MYLK, PIK3CD, CD38, KCNG3, CNTN1, LTC4S, CACNB3, VEGFB, ADORA2A, SNCA, PSEN2, PIM1, BAZ2A, RNPEP, SLC23A1, CYP2J2, MINK1, CSNK1G2, PDE2A, GCK, AQP6, PSMB6, KDM6B, ABCC2, P4HB, LIMK2, PRKCG, SLC17A9, TUBA1A, PDE7B, STK36, HRH2, GSK3B, SLC1A6, TNFSF13, APCS, CCR4, PROKR2, PROKR1, SCN5A, CHKA, RXRB, DYRK2, NDUFS1, KIR2DL3, LRRK2, SLC12A3, PIK3R2, CHRNA5, CTSD, GAA, CACNA1A, HMGCR, CYP4F2, SSTR1, NFKB2, NEK3, KDM1A, PTGER2, FGF23, AURKC, NDUFA10, EIF4E, FZD1, APLNR, SERPINC1, ACVR1B, CDK17, ST14, CPT1B, RPL35, SGPL1, NDUFA7, GABRA6, TRPV4, TH, MTNR1A, PIP5K1A, NDUFS5, ALOX15B, AOX1, KCNF1, PDE1C, AR, HCRTR2, HNRNPK, BCAT2, DDR1, GABRA3, TIE1, CAMK2G, NUP85, SIK1, SV2A, PIK3C2B, PTGER3, CA12, GABRB2, GPER1, CRHR2, CCL11, NDUFAF4, CDK7, ALK, NRF1, SENP1, NDUFA11, CACNG2, PHKG2, MAP3K3, NDUFAB1, EDNRB, PIK3CB, MELK, TAP2, HTR1D, KDM4A, MAP4K3, BRD1, TRPV3, NDUFS7, LTB4R2, PIK3R5, ESRRB, C6, CH25H, CHRNG, UCHL1, CSF2RB, PDE6G, RXFP2, PDE6A, KCNA6, GRM3, PDK3, CMA1, ATP6V1A, GNRHR, CES1, C3AR1, TEK, FAAH, HIPK2, MGLL, CACNB4, CPB1, AVPR1B, OXER1, PI4KA, AVPR2, MAOA, FER, HIPK3, SMG1, NDUFV3, KCNH7, SPTLC3, SRD5A1, HSPB1, KDM3A, PSMB3, RRM1, PSMC3, KCNA2, CHUK, FGA, TUBB4B, SCN10A, NOTCH2, DPEP1, PSMD9, CASP2, FOLR1, MLST8, ATAD2, MDM2, RRM2, SCTR, AXL, ODC1, PPIA, HCFC1, KEAP1, GRM7, P2RY14, SELP, CASP3, MET, BRD7, KCNN1, PI4K2A, ERAP2, SLC12A2, IL5RA, TACR3, C1QB, KCNK9, BLK, GGPS1, ATP6AP1, GRM2, CYP19A1, SGMS1, ADRA2A, IGF1R, U2AF2, PPARA, RPS6KA4, TNFRSF8, CHRNA7, AHCY, CD248, PSME4, ALAD, CAPN2, CACNG6, DNMT1, CHRND, ICAM1, SHQ1, AQP9, ACACB, DGAT1, PSMD7, NDUFB3, LPAR1, SERPINA1, NRAS, RCE1, CARM1, PMPCA, PDE3B, EPHA5, TPO, STK3, IL13, LPAR5, NMUR2, TUBB1, RPL27A, CBX4, CA5B, ITGA2B, ADAM12, MAP3K13, RUVBL1, DYRK1A, STK33, HDC, CA9, IKBKB, NOTCH1, BCHE, SLC22A12, CACNA1D, PLA2G2A, IDH1, P2RY4, ENTPD1, DHX15, FXYD2, SLC6A7, IL5, CYP3A5, TBXA2R, IL9, FDFT1, CXCR3, GABRA1, ADAMTS1, AFG2B, TAAR1, JAK1, EED, KCNQ1, ART1, ADRB1, GJA1, HCRTR1, EGLN3, TNF, PSMB11, INPP5D, HEATR1, KCNJ12, DHODH, TBXAS1, PTPN6, PLD1, POLR1B, ATP6V0C, JUN, CACNA1G, PKN1, CDK6, KDM4C, SLC36A1, DHDDS, PPAT, SLAMF7, MAST3, NDUFS3, ADAMTS4, BRD3, CDK9, SLC10A2, IMPDH1, TMPRSS6, CETP, STK32B, KCNQ5, SRC, BRAF, GJD2, PADI1, ENG, NMBR, PSMD10, EEF2K, CASP5, FAP, GALR1, BACE1, LTB, MGA, ITGA4, MC3R, PRTN3, GABRA2, TUBB2A, PSME1, GPR55, NEK11, POLR3H, PDE1B, AQP8, BCL2L10, CTSH, NDUFV1, SLC6A14, CYP2A6, PPARD, ESRRA, SLC6A15, AGTR2, HPD, IRAK1, KCNV2, PIM3, GJB4, ERBB4, PRKG2, NLRP3, ALOX15, AMY2A, RYR2, SLC22A1, KARS1, PDE6C, KCNB2, HMOX1, F9, PRLHR, SLC11A2, PDGFRB, HSP90AA1, PDPK1, PSMD3, CDC7, NR1D1, VIPR1, RTN4, STS, MIP, PTHLH, TXNRD1, ELANE, ARG1, ADORA1, NCOA1, ADCYAP1R1, CTSS, HDAC11, IRAK3, EZH1, FABP5, HTR2A, CLEC4C, OPRL1, MAPK7, CYP3A43, SCN3A, CAMKK1, DDB1, LNPEP, ITGAM, ADAM8, FFAR1, CAMKK2, PIK3CA, CDK5, PSMA6, PTPRM, DPP7, CASP1, SPC24, ADORA2B, ACAT1, PDGFC, CACNA1C, ABCB4, PDGFD, THOC5, CA5A, TEP1, AMH, NUAK1, PSMB2, FDPS, NOTCH4, GZMB, ZACN, MCHR1, PRKG1, MSLN, TOP2A, FGF1, CYP3A4, RUVBL2, MPI, LATS2, BAZ2B, DYRK1B, CTSB, PSMA3, IDO1, CPN1, ALOX12, SLC16A1, SIRT2, PRMT6, UTP20, SRD5A2, MAP3K10, NR3C2, PDE3A, MRPL34, SLC27A1, TUBA1B, CDK10, NR3C1, REN, PSMA1, CXCR1, PTGER4, PRKX, DRD2, PTGS1, ZAP70, CHEK1, ITGB5, RPS6KA3, CHRM4, FYN, LIPG, F11, ABCB11, TYK2, PGA5, BRDT, MAP3K1, MSTN, NDUFB5, IDI1, TNFSF11, DAPK1, CALCB, TPX2, MADCAM1, PLAT, BRSK1, PRKD3, IL1R1, SLC12A1, PSMA7, UTS2R, PADI4, TP53, PPP1R12C, ATP4B, CDK12, TNIK, PSMC2, COXFA4L2, TNFSF13B, IKBKE, GRK6, CAMK2D, CCKBR, PSMD13, RFC3, NAMPT, CDKL2, ERBB2, EPHB3, OXTR, PSMD12, RBX1, C1S, ICE1, FGR, DAPK3, PSMD4, TPH1, LIMK1, PSMB8, INPPL1, GJB3, PSMD8, PAK3, IDH2, FGF2, GRIK2, SETD2, CASP4, PTGIS, PARP2, PCSK5, DMPK, F2R, ITGB3, PNMT, GRK4, TLR4, IL6, MC2R, PTK6, RPS8, IRAK4, MME, INPP5A, HDAC10, YARS1, CD2, INSR, ITGA2, CHEK2, CACNG7, ITGB6, PRKCZ, NDUFAF3, SLCO1B1, OPRM1, HSP90AB1, KCNS2, LTB4R, LTA, RARB, CHRNA3, KCNJ5, PDCD1, CSNK1G1, ITGB2, GLS, ANGPT1, SLC5A1, ACR, VKORC1, PDE4B, TNK2, MLKL, CYSLTR1, ITGAL, CA1, CAMK2B, NARS1, RPS11, SELE, GRIN1, PTK2, QPCT, SSTR3, GRM4, EPCAM, PDE11A, MC1R, GJC2, LPAR2, PLD2, IFNG, CPA1, TUBB3, SMYD2, ACE, SNAP25, TRPV1, PAH, AGTR1, P2RY2, SLC18A1, TMPRSS11D, PDGFA, PSMB7, XDH, SLC12A4, MAPKAPK3, SSTR4, BDKRB2, PDK1, FGG, TPH2, PAK2, DCLK1, SLC1A2, EHMT1, AURKB, PTPRS, PLA2G10, GPD2, PLG, EIF2AK4, EGFL7, CPB2, F7, PSMB4, WNK1, ADK, SRPK1, CYP26A1, CCND1, SLC6A12, ADRB2, KCNA1, HTR3A, CD40, IL17RA, KAT5, PIK3C2A, ITK, NDUFB2, SIGMAR1, CTSE, CYP2C19

Column: 41467_2024_49673_MOESM5_ESM.xlsx-Druggable_hits_OXA-gene; 41467_2024_49673_MOESM11_ESM.xlsx-Figure_5-Figure_5c
Genes (184): MRPL34, PKN2, KRAS, PPWD1, AARS1, ACR, NDUFAB1, EP300, NDUFB4, NDUFB7, RPL3, POLD1, PSMD8, FES, NDUFA9, SRP72, USP1, TBCD, YARS1, PSMD7, HDAC1, RPL18, XPNPEP3, NDUFA11, EIF5, TAF1, DNMT1, CDK10, KARS1, CDK4, RRM1, PLK1, ATR, ALG2, POLR1B, TUBB8, GGPS1, NDUFAF3, WDR5, VPS25, PSMA1, AFG2A, POLR3A, HSPA8, IDH2, PIK3R4, YARS2, SMG1, FBL, NOL9, NDC80, MLST8, NARS1, METAP2, PIK3R2, HDAC3, HSD11B1, UTP20, CCND1, EEF2, ACACA, PRMT5, KIF11, PTK2, POLE, POLA1, RUVBL2, CIAO1, PIK3CA, VMA12, NDUFA3, SLC7A5, HCFC1, ATP6V0C, NRF1, NDUFB5, CARM1, MAPK14, RPL4, KAT8, THOC5, EIF4E, BANF1, KPNB1, TUBG1, ATP2A2, NDUFS3, TOP2A, PPAT, PKMYT1, UBA3, AFG2B, PLK4, RPL27A, FARSA, KDM2A, UBA1, SLC12A7, FURIN, PSMC3, RPL18A, RRM2, P4HB, CSNK2B, NDUFV1, CYP17A1, PSMD11, TXN, EHMT2, DOT1L, EED, NDUFA1, SOD1, BIRC5, PSMB3, PSMD13, P2RX2, PSMD12, RPS8, RFC3, CSNK1D, RAD51, KDM1A, PSMA3, NEK1, RCE1, AURKB, BRD1, TPX2, RPTOR, RAN, GART, RICTOR, KEAP1, HMGCS1, PIK3C3, CSE1L, METAP1, MAT2A, PMPCA, CREBBP, RPS9, NAMPT, EIF6, NDUFC1, TOP1MT, MRPL45, PSMA4, HEATR1, MBTPS1, RPL35, NDUFS1, HSP90B1, MTOR, COPS6, MADCAM1, DHDDS, FNTB, HSD3B2, WDR75, PSMB2, FDFT1, RPL37A, ATP6V1A, RACK1, CPT1B, EZH2, MPI, CDK2, PSMC6, PSMD3, LPAR2, PSMC4, FNTA, XPNPEP1, AQP7, SQLE, POLR2L, MPO, HNRNPK, NDUFB8, PSMB5, TYMP, TUBB4B

Column: 41467_2024_49673_MOESM5_ESM.xlsx-Druggable_hits_IRI-gene
Genes (161): CDK7, CSNK1A1, NDUFC2, PSMB7, PSMC6, CDKL2, NDUFB8, CDK1, SOD1, RAF1, NDUFB2, PSMC3, AURKA, PSMD8, TAF1, KDM2A, PSMA2, C1S, ALG2, NDUFA9, GPN2, MC5R, RRM1, NDUFB4, NAE1, PLA2G10, SLC12A7, NDUFB9, DNMT1, KDM4A, KARS1, RUVBL1, PPIA, NDUFC1, RFC3, SLC11A2, PSMA5, BUB1, NDUFA3, NDUFB11, NDUFA6, NDUFA1, PPARG, HTR3B, EIF4E, KAT8, GNRHR, UPF1, SMG1, ALPL, MRPL45, SPTLC2, CDK2, NDUFA8, PSMC4, WDR5, KCNH5, MAP3K2, PAK2, HSP90B1, PSMC5, PMVK, PSMD1, MAP2K3, MAP3K7, HSPA8, TUBB8, CARM1, MDM2, YARS1, PSMD13, GART, PSMC1, BRD4, AARS1, FARSA, POLR3A, ATP1A1, AKR1C3, EIF2AK1, TASP1, KCNJ10, RAD51, NGFR, CHKA, PIK3C3, PSMA6, CYSLTR2, TTK, MAPK14, PRKDC, POLA1, NDUFAB1, RBX1, SUPV3L1, HMGCS1, WDR75, TPX2, PPAT, RRM2, PSMB3, TUBB4B, FASN, NLK, NR1H4, SPC24, TUBA1B, PIK3R4, HNRNPK, CDK10, NDUFA10, ATP6V0C, PSMB2, NDUFA13, POLR2C, COPS6, FNTA, PRMT7, ENTPD2, NCSTN, SLC7A5, CTSK, YARS2, NDUFB3, ICE1, U2AF2, NRF1, DCPS, HDAC3, POLR3H, ALAD, PSMD7, DDB1, DHODH, NDUFB5, PTPMT1, UTP20, ATP2A2, DYRK1A, NDUFV2, PPP1R12C, NDUFS7, CCT2, PPWD1, TXN, XPO1, CSE1L, NDUFAF3, GPN3, PSMA4, NDUFB7, AHCY, EEF2, PSMD6, RACK1, ATP6V1A, BCL2L1, EDNRB, CTSO, NDUFA2, AMY2A

Column: 41467_2024_49673_MOESM6_ESM.xlsx-Vector-Symbol
Genes (137): ERICH2, IL11, RUNDC3B, WDR77, INPP5D, CKM, BMF, RNASE1, DDX24, SPMIP1, COL4A3, BORCS8, PSMB10, TP53I3, GALNT5, CCDC146, NIBAN1, LGALS2, TRIM29, APOLD1, HEY1, SSBP2, TMPPE, GNRH1, GEM, HKDC1, UTP4, EEF1D, ALDH1A3, TRIM73, PADI3, SH3TC1, RDH16, LURAP1L, TBC1D3L, SCRIB, MT2A, ANKDD1B, MRPL46, URB1, KRT13, KLHL31, MCM2, ZNF460, SH3GL3, CLSPN, OR52D1, LRRC4B, ASTN2, DEXI, LEMD1, UBALD2, RNH1, CALCRL, SCX, ANGPT4, ENG, SH2D3C, TXNDC5, USP6, OLFM1, NKX3-2, NFATC3, FOXP2, ZNF438, HIPK4, TRIM74, DCTPP1, CHRM4, IL21R, CPA4, PYGM, EBF4, PMM2, IFI27L1, TSC22D3, URB2, GET4, IFNE, FRMPD3, NLGN3, INHBE, SLC7A6, P2RX7, UTP20, SPTSSB, PELI2, KLK5, ARL17B, CALHM3, BEST1, TRIB3, PNPLA3, TNNT2, CTAGE8, WNT6, RBBP8NL, NKPD1, CA3, CREB5, SPX, SLC17A7, COL17A1, ANKRD37, SPRR2D, MRC2, ZNF239, ARHGAP8, ANGPTL4, IL20RB, ADAM8, IZUMO1, NKX2-1, SLC2A3, CCNG2, LASP1NB, HSPA8, CDC25A, FOS, TNFSF13B, CA9, LAG3, TNFRSF10C, FRAT1, CFAP157, CCDC17, PTPDC1, GEMIN5, CDKN1C, FAT4, TIGAR, ARMC12, EXD3, MMRN2, RAPGEF4, PEX5L, DDIT3

Column: 41467_2024_49673_MOESM6_ESM.xlsx-ΔSLC43A2_OR_-1-Symbol
Genes (102): PI15, TNNT2, NDUFAF8, POLA2, UFSP1, LEAP2, VAMP1, CYB561D2, B3GALT5, IFNE, INPP5D, TXNDC5, KLF12, WDR77, MUC12, GPRIN3, RAD17, LURAP1L, ASTN2, MAP1B, PRPH, EXOSC4, DDX24, SPTSSB, SP5, CCDC86, DOC2B, SELENOP, ENHO, PHPT1, SDC1, ZNF546, MAGEA2, LASP1NB, FOS, DDX49, TRMT61A, METRNL, TUBA4A, ARL14EPL, NPIPB12, PRKG2, EIF3CL, NIBAN1, SLC19A1, CDK7, CTSK, BEST1, APOLD1, C1orf53, NRG1, AASS, RPS9, APOBEC3H, THAP2, CYSRT1, VAMP7, APOL6, RBM14, HMCN1, ARHGEF6, TLCD1, KANSL1, TMEM238, LFNG, ZMAT1, SPX, SRM, CREBRF, GLDN, RASGEF1C, MAGEA2B, SFN, DHRSX, PLAG1, FAT4, CACNA2D1, KRT81, CYP39A1, PTPDC1, KLK5, IGFBP6, PUF60, NDUFB10, NICOL1, C20orf204, DYNC2H1, CA3, TTN, MAP6D1, MYBBP1A, NRP2, LGALS2, EEF1D, CENPX, IL20RB, BMERB1, LCN2, CALCRL, TREX2, NDUFV2, SDF2L1

Column: 41467_2024_49673_MOESM6_ESM.xlsx-ΔTP53_OR_-1-Symbol
Genes (514): TMEM225B, ERAP1, DRD1, JMJD4, PPFIBP1, KIF2A, ATG9B, KIF3B, PSMA2, TMEM52, TIMM8B, PERM1, C14orf132, RAB3D, SHD, EML5, CEPT1, EFCAB13, KRT32, ADAM9, KRT18, PPP1R12B, GEMIN7, H2BC5, RNF208, FAT4, LRP1B, SLC2A12, UCP3, PPDPF, H6PD, NFAT5, PRKAB2, GPATCH2L, CRYBG3, CRACD, PSENEN, YPEL1, EYS, VGF, EHF, PPFIA4, NPW, MAML2, IFI27L1, ARHGDIB, SPIRE1, USP49, COL6A3, FOSB, SWSAP1, XPC, EDEM1, CACYBP, TMEM140, FAM171B, PTP4A1, PHF1, ERCC6L2, UHRF2, MPHOSPH9, EBLN2, DENND4C, STX17, IL32, POLR2I, KIAA1958, HELZ, CLDN6, LNPEP, PTAR1, FBXL14, ARMH4, NDUFA9, CENPX, ZNF573, SINHCAF, SLFNL1, ZNF318, TMT1A, TAOK1, MFAP3, SRM, PRR22, ADGRA2, PLEKHM3, SLC2A4RG, UQCC3, MRPL12, RAB11FIP2, ZNF417, NOS1AP, REL, ITPRIPL2, PIK3R1, RTL6, CHSY3, ZSWIM5, CCDC124, ABCA12, ARID1A, PPP1R3B, ABHD11, NCR3LG1, SLC12A2, AASS, FABP5, SH3PXD2A, RNASEH2A, C1orf50, H1-2, HMCN1, CD160, STAG3, COA3, DUSP1, ECT2, CTXN1, ASAH2, FHIP1A, OR51I1, MRTFB, ZNF221, SLC2A3, TXK, ZFYVE9, ZNF296, ARHGAP24, NPC1L1, POLR1G, KIF21A, POLA2, ATP5MF, NOX1, THSD4, GBX2, LCAT, RPS15, SATB1, ANKRD36C, KDM6A, ATP8A1, CEP295, POM121, SCAPER, BSN, MRPL41, KLF7, SYNC, RNF169, SDF2L1, IGF2BP3, MRPS26, ANKRD22, KTI12, PA2G4, ATAD3B, GVQW3, HBP1, GTF2I, AKAP9, TRIM38, YJU2, ZNF484, NT5C2, VASH1, TXNDC5, DOP1A, LONRF2, GP1BA, IL1RAPL1, BLTP1, ATRX, CCDC186, RRN3, BTAF1, CD37, KLF13, EXOSC4, TLCD1, APOLD1, TXNDC12, OR51B2, SERPINA5, ARHGAP8, SNRNP25, IRS1, TET1, KLF9, KCNAB1, YDJC, SORT1, ATP6V1F, RGL1, SRGAP2B, RBM14, NRGN, ZNF81, MED1, ORC6, ANK3, RRS1, NLGN3, LAGE3, CYP51A1, PDCD2L, SDHAF2, VAMP7, DYNC1LI2, ZNF585A, ANO4, MYG1, EGR1, DOCK7, ASAP2, ZSWIM4, GATAD2B, RGPD8, TRPM2, HCFC1R1, ZC3H6, ADD3, TNNI3, SOCS7, HMG20A, PIERCE1, B3GALNT2, CD109, UBE4A, BAZ2B, FRK, CIMIP2C, KLF12, OR51B4, RALGAPA2, SH2B3, SLC6A16, PPP1R14B, P2RX5, ZNF852, NUAK1, SORL1, TMEM141, TMSB10, PDCD4, KIF13B, ZNHIT2, CERS6, DHX36, NTHL1, CCDC86, CDKN1C, RRP1, RPS6KA2, FOS, C19orf53, CXCL1, WNT7A, TRIM2, HSPE1, MRTO4, PRR13, PANK1, EID3, KHNYN, PTPN13, EIF3CL, APOOL, NDUFAF3, DNAH11, ITGB8, ZKSCAN8, PIK3C2B, ZNF805, RNF145, NCOA7, MAN2A1, RASA1, BTBD8, NCOA3, GRIN2B, CARMIL2, MAP1B, PTCH1, PNPLA3, SMCR8, SNX30, PPARA, DNAJC30, FOSL1, XYLT1, SELENOP, NOP16, SH2D2A, NDUFB10, KLHL11, RRP9, VGLL4, CMTR2, SHANK2, SHPK, SPRED3, BAG6, ADCY3, PPP1R9A, EEF1AKMT1, NIBAN1, UNC119B, LYST, DDIT4L, TNFRSF10D, MAPT, RBFOX2, MYO9A, ZNF704, GCC2, ALKBH2, MYBBP1A, APC, ZNF514, TUT1, IRF7, ASNS, VCAN, TMEM220, AGO4, DRAP1, RAB3B, USF3, SHPRH, CNOT1, PFN1, DDIT4, LIN7B, KSR1, ABCA1, CALCRL, SCNM1, APAF1, ZC3H11B, FOXN3, ATL1, MEIOSIN, MRPL18, CEP170, ABCF2, GAMT, CDON, MRPL55, MLANA, TCP11L2, EIF3I, CLDN2, CACNA2D1, MYL9, SESN3, ADCY6, GARRE1, PLCXD2, TNRC6B, GFUS, ANKRD50, PNMA2, DCAF4L1, EMG1, SHANK1, PHC3, GPRIN3, P2RX7, ZNF699, KLF8, AASDH, ACTB, EGR3, NBEA, SCN8A, FOXP2, FAM169A, SOWAHB, BRWD3, SFN, FAM20A, CCDC85C, NAA10, SLC25A10, COA4, HNF4G, RAB23, ZNF609, RUNDC3B, ZXDB, ZNF792, LPCAT1, BCAN, TRMT61A, NRIP1, ERC1, ULBP3, DMXL2, PANK4, PAXX, AKAP12, ST6GALNAC2, PELI2, ZNF808, SACK1B, TSTD2, RBL2, ZNF770, NEDD4, GPR15, COL4A3, OSMR, CCDC106, SURF2, GTF3C6, BPTF, TRAPPC6B, LIFR, PEAK1, ARHGAP5, P2RY1, PAX6, ITGA2, TRAPPC10, RBP5, TUBG1, H2AC25, AHNAK, UQCR11, NXT1, AMOT, FRRS1, NKD2, CEMIP, NAPRT, ZRANB1, SYTL4, TAPBPL, PAFAH1B3, MKLN1, PRRC2B, INKA1, RAPH1, ZNF460, DHRS2, PCDHAC2, AKAP6, SF3A2, FGFBP3, TESK2, ACER2, CHTF8, BOLA2B, CRK, LCOR, PSD3, DDX49, TEAD1, NBEAL1, LEMD1, POMK, COL4A4, PQBP1, MBLAC1, ANKFY1, RAPGEF2, TBC1D8B, RAG1, GADD45GIP1, TOMM40, HSPG2, TMEM256, NOMO2, CASZ1, PITPNM3, ACBD7, USP34, KIF21B, LANCL1, ITGAV, PELP1, UQCC2, CHD9, SBNO2, TEX52, ITPR2, ACRV1, HMOX1, ACVR1C, MRPL20, CHM, ZBTB20, PUSL1, SH3BGRL3, PARL, PPL, POP7, CDKL5, HIGD2A, WDR77, ZBTB41, VMA12, SYNPO, PTPRB, CECR2, GPS1, CCDC134, FAM234B, NPM3, MMGT1, SLC7A11, CIMIP2B, BCL9L

Column: 41467_2024_49673_MOESM6_ESM.xlsx-ΔCDKN1A_OR_-1-Symbol
Genes (156): ERICH2, IFNE, ERMARD, KLHL31, DDX21, TMIE, PIK3IP1, CLSPN, SCFD2, IL20RB, DEPP1, NRSN2, TRPM8, NTN5, ZNF385C, SPX, DDIT3, ABCA10, PRPH, ABCG1, SYNM, NOMO1, SH3TC1, NRG1, KLHDC7B, RBBP8NL, NFE2, BHLHA15, EPHB6, DDIT4L, MRC2, AKR1B10, TBC1D3L, HSPA8, PRDM8, GPR35, RBM14, TMEM236, DBP, MMRN2, PEX5L, INSYN1, NPIPB13, ODAD1, UNC5CL, SYNPO, ESYT3, EXD3, SULT2B1, HOXA4, AKR1C3, ASMTL, TMEM61, CDKL1, RNASE1, THSD1, CCDC86, NAT16, DTX1, INHBE, SULT1C2, FRZB, NAV3, SPATA18, SERPINA5, PNO1, BEST1, SCX, SGK2, WNT6, VIM, IL12A, TSC22D3, UTP15, SLPI, MC1R, SAMD11, GPATCH4, GAL3ST4, EDA2R, DNAAF1, PLAC9, PRAM1, LSM14A, JUN, BEAN1, URB2, ANKDD1B, SRCIN1, CPA4, CLEC2D, SAT1, FOS, LURAP1L, N4BP2L1, MTMR8, ASCC3, PTCHD4, EGR2, MYZAP, NKD2, LGALS2, HEY1, WNT8B, F10, UTP20, LAG3, GLRX, TLCD3B, CXCL8, CTF1, TNNT2, KCNRG, CAMK1, SYT12, NPIPB6, CD72, HKDC1, H3C6, NOL6, GIPR, FAM89B, CTSK, KCNJ5, TMC6, ANGPTL4, ADGRB1, BLACAT1, SPAG4, SLC2A3, ALPK3, IL11, GRM4, PADI3, LASP1NB, ZMAT1, NYAP1, ZNF724, FAT4, LEMD1, HES7, PRMT5, RCAN2, GCNA, CKM, CDC25A, PCED1B, C5AR1, ZNF485, GALNT9, GASK1B, GEMIN4, PARN, TMPRSS6, MUC12, CYP4F12

Column: 41467_2024_49673_MOESM10_ESM.pdf-23-Unnamed_6; 41467_2024_49673_MOESM10_ESM.pdf-29-Unnamed_6; 41467_2024_49673_MOESM10_ESM.pdf-66-Unnamed_6
Genes (5): PLK1, CDKN1A, PKMYT1, CCNA2, FOXM1

Column: 41467_2024_49673_MOESM11_ESM.xlsx-Figure_1-Unnamed_25
Genes (7): ING5, SSTR4, CHSY3, SARDH, RAB4A, DOHH, MED19

Column: 41467_2024_49673_MOESM11_ESM.xlsx-Figure_1-Unnamed_26
Genes (7): KEAP1, EEF1G, MIS18A, STRN3, EMC1, RGPD4, SLC22A2

Column: 41467_2024_49673_MOESM11_ESM.xlsx-Figure_1-Unnamed_27
Genes (7): TANC1, SCAMP5, EGFR, SLC35E1, GTF2IRD1, NBPF9, KMT2A

Column: 41467_2024_49673_MOESM11_ESM.xlsx-Figure_1-Unnamed_28
Genes (7): ENY2, NDRG2, SPATS2L, TATDN2, SERPINA4, LACTB2, IL31RA

Column: 41467_2024_49673_MOESM11_ESM.xlsx-Figure_1-Unnamed_29
Genes (7): SH3GL3, IL6, ERLIN1, SRRM1, FYRD1, LPCAT3, OR6C65

Column: 41467_2024_49673_MOESM11_ESM.xlsx-Figure_1-Unnamed_30
Genes (7): SLC41A1, GATB, PHYH, KIN, TADA2A, MAZ, TRIM32

Column: 41467_2024_49673_MOESM11_ESM.xlsx-Figure_1-Unnamed_31
Genes (7): TAF7, SLC9A1, MYC, GDPD2, PKN3, VGF, KRT71

Column: 41467_2024_49673_MOESM11_ESM.xlsx-Figure_1-Unnamed_32
Genes (7): WBP4, LMTK3, TFAP2A, PPM1B, NDUFC1, NOP53, TMEM150B

Column: 41467_2024_49673_MOESM11_ESM.xlsx-Figure_1-Unnamed_33
Genes (7): ZNF710, GRB2, PIP4P1, NKRF, MEGF9, TIGD2, PROKR1

Column: 41467_2024_49673_MOESM11_ESM.xlsx-Figure_1-Unnamed_34
Genes (7): TIMM9, PRR23A, TTF1, NOXRED1, NDUFB10, GXYLT2, ZNRF3

Column: 41467_2024_49673_MOESM11_ESM.xlsx-Figure_1-Unnamed_35
Genes (7): ATAT1, HSD17B10, RANBP9, PLP2, UBR2, TMC4, NMRK2

Column: 41467_2024_49673_MOESM11_ESM.xlsx-Figure_1-Unnamed_36
Genes (7): RTN4, TOP2A, PPP1R3C, NTN3, ZNF442, HUS1, CATSPER1

Column: 41467_2024_49673_MOESM11_ESM.xlsx-Figure_1-Unnamed_37
Genes (7): LRTM3, TRIM47, ODAM, IMPDH2, RUNDC3B, ZNF813, COP1

Column: 41467_2024_49673_MOESM11_ESM.xlsx-Figure_1-Unnamed_38
Genes (7): SLC38A2, AK2, ISG20L2, SAMD15, CCDC43, PAN3, TXK

Column: 41467_2024_49673_MOESM11_ESM.xlsx-Figure_1-Unnamed_39
Genes (7): JPH4, PLEKHA7, SQLE, TYW1, CFI, SLC43A2, CUL5

Column: 41467_2024_49673_MOESM11_ESM.xlsx-Figure_1-Unnamed_40
Genes (7): KEAP1, SLC5A4, USP53, DDX50, STX4, CLEC4F, SPATA7

Column: 41467_2024_49673_MOESM11_ESM.xlsx-Figure_1-Unnamed_41
Genes (7): COPS7A, VSIG1, DRAM1, KIAA1671, TBL1XR1, SPTBN2, TCP11X2
